Paper: PMC9636498
Source: Rummagene, which extracts columns of genes from supplementary tables. Genes are given as human symbols even where the study used another organism, and not in the table's order.

Column: CAM4-11-4070-s004.xlsx-Table_S1-Gene
Caption: had a significantly higher percentage of therapeutic GAs (Fisher's exact p‐value = 0.02165) (Table **S2**)  Table S2  Click here for additional data file
Genes (308): ABCB1, ADH1B, AKT1, AKT2, AKT3, ALDH2, ALK, AMER1, APC, AR, ARAF, ARID1A, ARID1B, ARID2, ASCL4, ASXL1, ATM, ATR, ATRX, AURKA, AURKB, AXIN2, AXL, B2M, BAK1, BAP1, BARD1, BCL2, BCR, BLM, BMPR1A, BRAF, BRCA1, BRCA2, BRD4, BRIP1, CBL, CBLB, CCN6, CCND1, CCNE1, CD274, CDC73, CDH1, CDK12, CDK4, CDK6, CDK8, CDKN1B, CDKN2A, CDKN2B, CDKN2C, CEBPA, CHD4, CHD8, CHEK2, CREBBP, CRKL, CSF1R, CTCF, CTLA4, CTNNB1, CUL3, CXCR4, CYLD, CYP2A13, CYP2A6, CYP2B6, CYP2D6, DAXX, DDR2, DENND1A, DICER1, DLL3, DNMT3A, DOT1L, DUSP2, EGFR, EMSY, EP300, EPAS1, EPCAM, EPHA2, EPHA3, EPHA5, ERBB2, ERBB3, ERBB4, ERCC2, ERCC3, ERCC5, ESR1, ETV4, ETV5, EXT1, EXT2, EZR, FANCA, FANCC, FANCD2, FANCF, FANCG, FANCI, FANCL, FANCM, FAT1, FBXW7, FGF19, FGFR1, FGFR2, FGFR3, FGFR4, FH, FLCN, FLT1, FLT3, FLT4, FOXA1, FOXL2, GATA1, GATA2, GATA3, GATA6, GNA11, GNAQ, GNAS, GRIN2A, GRM3, GRM8, HDAC2, HGF, HNF1A, HRAS, IDH1, IFNG, IFNGR1, IGF1R, IGF2, IL7R, INPP4B, IRF2, JAK1, JAK2, JAK3, KDM5A, KDR, KEAP1, KIF1B, KIT, KITLG, KLLN, KMT2A, KMT2B, KMT2C, KRAS, LHCGR, LRP1B, LYN, LZTR1, MAP2K1, MAP2K2, MAP2K4, MAP3K1, MAP3K4, MCL1, MDM2, MDM4, MECOM, MED12, MEF2B, MEN1, MET, MGMT, MLH1, MLH3, MRE11, MSH2, MSH6, MTOR, MYC, MYCL, MYCN, NF1, NF2, NFE2L2, NFKBIA, NKX2-1, NOTCH1, NOTCH2, NPM1, NRAS, NRG1, NSD1, NTRK1, NTRK2, NTRK3, PAK3, PALB2, PALLD, PARP1, PAX5, PBRM1, PDCD1LG2, PDE11A, PDGFRA, PDGFRB, PDK1, PGR, PHOX2B, PIK3C3, PIK3CA, PIK3R1, PIK3R2, PKD1, PKD2, PKHD1, PLCB4, PLK1, PMS1, PMS2, POLD1, POLE, POLH, POT1, PPARD, PRDM1, PREX2, PRF1, PRKACA, PRKAR1A, PRKN, PRSS1, PTCH1, PTEN, PTK2, PTPN11, PTPN13, PTPRD, QKI, RAC1, RAC3, RAD50, RAD51, RAD54L, RAF1, RARA, RB1, RECQL4, RET, RICTOR, RNF43, ROS1, RPTOR, RRM1, RUNX1, RUNX1T1, SDHD, SETBP1, SETD2, SF3B1, SGK1, SHOX, SMAD4, SMARCA4, SMARCB1, SMO, SOCS1, SOX1, SOX2, SPOP, SPRY4, SRC, STAG2, STAT3, STK11, STMN1, SUFU, TAP1, TAP2, TEK, TEKT4, TERT, TET2, TGFBR2, THADA, TMPRSS2, TNFAIP3, TNFRSF11A, TOP1, TOP2A, TP53, TP63, TPMT, TSC1, TSC2, TSHR, TTF1, TUBB3, UGT1A1, VEGFA, VHL, WAS, WRN, XPA, XPC, YAP1, ZNF217, ZNF703
